Paper: PMC10996668 (part 3 of 7)
Source: Rummagene, which extracts columns of genes from supplementary tables. Genes are given as human symbols even where the study used another organism, and not in the table's order.

Column: media-14.xlsx-SuppTable11b_EndoRHIvCtrl-Gene
Genes (763): A2M, AAK1, ABCA1, ABCB1, ABCC9, ABCD3, ABCG2, ABL2, ACER2, ACER3, ACSL5, ACTB, ACTN4, ACTR2, ADAMTS1, ADAMTS9, ADGRB3, ADGRL2, ADGRL4, AFDN, AFF1, AGAP1, AGFG1, AGO2, AHI1, AHNAK, AKAP12, AKAP13, ALG13, ANGPT2, ANGPTL4, ANKH, ANKIB1, ANKRD10, ANKRD12, ANKRD13C, ANKRD17, ANKRD28, ANKRD44, ANO2, ANO6, ANXA2, APBB2, APOLD1, APP, ARB2A, ARFGAP3, ARHGAP26, ARHGAP29, ARHGEF12, ARHGEF7, ARID4B, ARIH1, ARL13B, ARL15, ARL17B, ARMC8, ARRDC3, ARSG, ASCC3, ASH1L, ASRGL1, ASXL1, ATAD2B, ATF2, ATF6, ATP10A, ATP11A, ATP7B, ATXN2, BACE2, BACH1, BACH2, BAZ1A, BAZ2B, BBS9, BCL6, BCLAF1, BIRC6, BNIP2, BNIP3L, BOC, BPTF, BRAF, BRD4, BSG, BTBD9, C11orf96, C1GALT1, CA2, CACNA1C, CADM2, CALD1, CAMK2D, CAMSAP2, CAMTA1, CAPZB, CAST, CCDC149, CCDC50, CCDC85A, CCND3, CCNI, CCNT2, CCNY, CCSER1, CD59, CD99, CDC27, CDC42BPA, CDH23, CDK14, CDKN1A, CDYL2, CEBPD, CELF2, CEP112, CERK, CFDP1, CFH, CFLAR, CHD1L, CHD6, CHIC2, CHST15, CHSY1, CLDN5, CLIC4, CLINT1, CLIP1, CLOCK, CLTC, CMIP, CMSS1, CNOT2, CNTLN, CNTNAP2, CNTNAP3B, COBLL1, COL18A1, COL4A1, COL4A2, COL4A4, COLEC12, COP1, CP, CPNE8, CPSF6, CPT1A, CRBN, CREBBP, CREM, CRIM1, CRISPLD2, CRTC3, CRYBG3, CSGALNACT1, CSNK1A1, CSNK1G3, CTNNA1, CUL1, CUL3, CUX1, CXCL12, CYTH1, DAB2IP, DACH1, DCAF6, DCLK1, DDX17, DDX5, DENND4A, DEPP1, DGKH, DIPK2B, DISC1, DKK2, DLC1, DLG1, DLGAP1, DNAJC5, DTNBP1, DUSP1, DYM, DYNC2I1, EBF1, ECE1, EDEM3, EDN1, EEF1A1, EGFR, EIF3J, ELF2, ELL2, ELOVL7, EMP1, ENSA, ENTPD1, EPB41L4A, EPC1, EPHA4, ERG, ERO1A, ESYT2, ETS2, ETV6, EXOC2, EXOC6B, FAM13A, FAM193A, FANCL, FARP1, FAT4, FER, FERMT2, FGD5, FGFR1OP2, FKBP1A, FKBP5, FMNL3, FNDC3A, FNDC3B, FOSL2, FOXN3, FOXO1, FRMD4A, FRMD4B, FRY, FYN, G3BP1, GADD45B, GALNT15, GALNT18, GAPDH, GARRE1, GBE1, GIGYF2, GJA1, GLIS3, GNA13, GNB4, GOLGA4, GPM6A, GPR85, GRAMD2B, GRB10, HACE1, HADHB, HDAC4, HEG1, HERC1, HERC2, HERC4, HERPUD1, HES1, HIF1A, HILPDA, HIPK3, HIVEP1, HIVEP2, HK1, HLA-E, HMGB1, HNRNPA3, HNRNPC, HOOK3, HSP90AA1, HSPA1A, HSPA1B, HSPB1, HSPH1, ID1, ID3, IER2, IFI16, IFI44L, IFITM2, IFITM3, IFNGR1, IGF2R, IL13RA1, IL18R1, IL33R, IL4R, IMMP2L, IQGAP1, IQSEC1, IRAK3, ITCH, ITGA1, ITGAV, ITM2A, JADE1, JAK1, JMJD1C, KALRN, KANSL1, KAT6A, KATNBL1, KCNE4, KCNIP4, KCNT2, KCTD12, KCTD8, KDM4C, KIF1B, KLF12, KLF2, KMT2C, KMT2E, LAMA3, LAMC1, LARGE1, LARP1B, LDB2, LDLRAD3, LDLRAD4, LHFPL6, LIMCH1, LIMK2, LMO2, LPL, LPP, LRCH1, LRMDA, LRRC32, LRRFIP1, LSM14A, LSS, MACF1, MAFF, MAGI1, MAN1A2, MAP2K6, MAP3K20, MAP4K5, MAPK1IP1L, MARCHF7, MBD2, MBD5, MCC, MCTP1, MDM4, MEF2A, MEF2C, MFAP3, MGAT4A, MGAT5, MIA2, MID1, MIER1, MIPOL1, MON2, MOSMO, MPDZ, MPRIP, MRTFB, MSRA, MT-ATP6, MT-ATP8, MT-CO2, MT-CO3, MT-CYB, MT-ND1, MT-ND2, MT-ND3, MT-ND4, MT-ND4L, MT-ND5, MT1M, MT1X, MT2A, MTHFD1L, MTR, MTUS1, MYL6, MYO1E, MYO9A, MYOF, MYRIP, N4BP2L2, NALF1, NAMPT, NAP1L1, NAV2, NBAS, NBDY, NBEAL1, NCALD, NCOA7, NCOR1, NCOR2, NEDD4, NET1, NF1, NFAT5, NFIB, NGLY1, NHERF2, NID1, NIPBL, NKAIN2, NLK, NPAS2, NPIPB5, NR3C2, NR4A1, NRF1, NRG3, NT5C2, NUCKS1, NUP98, NXN, ODF2L, OGA, OGT, OSBPL10, OSBPL8, OSMR, P4HA1, PAM, PANK3, PAPOLA, PARD3, PARVB, PCBP3, PCNX1, PDCD6IP, PDE10A, PDE3A, PDE7B, PDE8A, PDK1, PDK4, PDLIM5, PDS5A, PDXK, PDZD2, PECAM1, PELI1, PER3, PHACTR1, PHC2, PHF10, PHF20L1, PHF21A, PHIP, PHLPP1, PIAS1, PIAS2, PIBF1, PICALM, PIK3CA, PITPNB, PITPNC1, PITPNM2, PKP4, PLCB4, PLEKHA7, PLEKHG1, PLIN2, PLOD2, PLSCR1, PLSCR4, PNISR, POGZ, PON2, PPARD, PPP2R5C, PPP3CA, PPP4R2, PPP4R3B, PRKAG2, PRKAR1A, PRKCA, PRKCE, PRKD3, PRKG1, PRPF40A, PRRC2C, PSEN1, PSMD1, PSMF1, PSPC1, PTAR1, PTBP2, PTEN, PTK2, PTPN12, PTPRA, PTPRB, PTPRD, PTPRG, PUM2, PXN, RAB5A, RAB7A, RAC1, RAF1, RALGAPA2, RAMP2, RANBP17, RAP1B, RAPGEF4, RASA2, RASAL2, RB1CC1, RBM17, RBM26, RBM33, RBM6, RBMS1, RBMS2, RBMS3, RBPMS, RECK, REEP3, RELL1, RERE, REV3L, RFTN1, RFX3, RHOJ, RNF111, RNF144B, RNF145, RNF152, RNF169, RNF19A, RNF217, ROCK2, RPGR, RPL10, RPL10A, RPL12, RPL13, RPL14, RPL19, RPL21, RPL23A, RPL27A, RPL28, RPL29, RPL3, RPL32, RPL34, RPL35, RPL36, RPL37, RPL37A, RPL38, RPL39, RPL41, RPL9, RPLP1, RPLP2, RPRD1A, RPS11, RPS12, RPS15, RPS16, RPS18, RPS19, RPS2, RPS23, RPS24, RPS25, RPS27A, RPS3A, RPS6, RPS6KC1, RPS7, RPS8, RPS9, RPSA, RREB1, RSRP1, RUFY3, RUNDC3B, RYR3, S1PR1, SAMD4A, SASH1, SBF2, SCAF11, SCAPER, SCARB1, SDCBP, SEC14L1, SEC24B, SEMA6A, SEMA6B, SENP5, SERGEF, SERINC5, SESN1, SESTD1, SETD5, SFMBT2, SGIP1, SH3BP4, SH3RF1, SHOC2, SIK3, SIPA1L2, SLC16A1, SLC16A6, SLC19A3, SLC1A1, SLC22A23, SLC26A2, SLC30A7, SLC35F5, SLC39A10, SLC4A7, SLC6A13, SLC7A5, SLCO1A2, SLCO3A1, SLCO4A1, SMAD7, SMAP1, SMARCA2, SMARCC1, SMG1, SNRK, SNX9, SOCS3, SOD2, SORBS1, SORT1, SOS2, SPAG9, SPARCL1, SPC25, SPOCK2, SRARP, SREK1, SRPK2, SRSF4, SSBP2, SSH1, SSH2, ST6GAL1, ST6GALNAC3, STAG1, STARD13, STARD4, STAT3, STAU2, STC1, STK3, STOX2, STRN3, STX12, STXBP5, STXBP6, SUSD6, SVIL, SWAP70, TAF1, TAGLN2, TAMALIN, TANK, TASOR, TASOR2, TBC1D8, TBCA, TCF7L2, TEAD1, TENT2, TET2, TFG, THRAP3, TIAM2, TIMP3, TM4SF1, TMCC1, TMED10, TMEM131, TMEM165, TMSB10, TNFSF10, TNKS, TNKS2, TNPO1, TNS1, TPM1, TPM3, TPM4, TPT1, TRAF3IP2, TRIM22, TRIO, TRIP12, TRPC4, TSC22D1, TSC22D2, TSHZ2, TSPAN14, TTBK2, TTC17, TTC7B, TTLL5, TUBA1B, TUBB, TUBB6, U2SURP, UACA, UBA6, UBE2D3, UBE2E2, UBE2H, UBE2R2, UBQLN1, UBR5, UBXN4, UGP2, UPF2, UPP1, USP15, USP24, USP32, USP34, USP47, USP53, UTY, VAPA, VGLL4, VMP1, VPS13D, VWF, WAC, WDR82, WIPF1, WNK1, WTAP, XAF1, XRN2, YBX1, YBX3, YME1L1, YTHDC1, YWHAE, YWHAZ, ZBTB38, ZCCHC2, ZCCHC24, ZEB1, ZFC3H1, ZFPM2, ZFYVE28, ZMYM2, ZMYND11, ZMYND8, ZNF207, ZNF292, ZNF385D, ZNF609, ZNF638, ZNF718, ZNF721, ZNF83

Column: media-14.xlsx-SuppTable11c_EndoCTEvCtrl-Gene
Genes (782): A2M, ABCA1, ABCB1, ABCC4, ABCD3, ABCG2, ACER2, ACER3, ACOX1, ACSL5, ACTN1, ACVR1, ADAMTS9, ADD1, ADGRL4, ADIPOR2, AFDN, AFF1, AFF3, AGFG1, AGTPBP1, AHNAK, AKAP12, AKAP13, AKT3, ALG13, ALPK1, ANGPT2, ANGPTL4, ANKIB1, ANKRD10, ANKRD12, ANKRD13C, ANKRD17, ANKRD28, ANKRD33B, ANKRD37, ANKRD44, ANKS1A, ANO2, ANO6, ANXA2, AP3S1, APBB2, APOLD1, ARAP2, ARB2A, ARFGEF1, ARFGEF2, ARHGAP26, ARHGAP29, ARHGEF12, ARHGEF7, ARID1A, ARID1B, ARID4B, ARL17B, ARL5B, ARMC8, ARMCX4, ARRDC3, ASAP1, ASH1L, ASRGL1, ATAD2B, ATF2, ATF6, ATG2B, ATP11A, ATP11B, ATP1A1, ATP1A2, ATP7B, ATP9B, ATXN2, AUH, AVL9, B2M, BABAM2, BACE2, BACH1, BAZ2B, BBS9, BCAR3, BCR, BHLHE40, BIRC6, BNIP3L, BPTF, BRAF, BRD4, BRWD1, BRWD3, BSG, BST2, BTAF1, BTBD9, BTG2, C1GALT1, C1orf54, CA4, CADPS2, CALM1, CAMK2D, CAMTA1, CARHSP1, CAST, CCN1, CCNH, CCNL1, CCNT2, CCNY, CCSER1, CD109, CD320, CD46, CD55, CD59, CD99, CDC27, CDC42BPA, CDKAL1, CDKN1A, CDYL2, CEBPD, CELF1, CELF2, CEP112, CERK, CFH, CFLAR, CHD1L, CHD6, CHIC2, CHKA, CHSY1, CLASP1, CLDN5, CLEC16A, CLINT1, CLIP1, CLOCK, CMIP, CMTM8, CNKSR3, CNOT2, CNOT6L, CNTNAP3B, COL18A1, COP1, COX4I1, CP, CPD, CPNE8, CPSF6, CPT1A, CRBN, CREM, CRIM1, CRTC3, CRYBG3, CSNK1A1, CSNK1G3, CTNNA1, CTNNA2, CTTNBP2NL, CUX1, CWF19L2, CXCL12, CYLD, DAP, DARS1, DCAF6, DCLK1, DDX17, DDX5, DENND1A, DENND3, DENND4A, DENND4C, DEPP1, DERA, DGKH, DHRSX, DLG1, DMXL1, DNAJB1, DNAJC1, DNM2, DOCK1, DOCK6, DOCK9, DPYD, DYM, DYNC2I1, DYNLL1, DYRK1A, EBF1, ECE1, ECPAS, ECT2, EDN1, EGFL7, EGFR, EGLN1, EIF1, ELF2, ELK3, ELL2, ELMO1, ELOVL7, EMCN, EMP1, EMP2, ENSA, EPB41L4A, EPS15, ERC1, ERG, ERO1A, ESYT2, ETS1, ETV6, EVA1C, EXOC2, EXOC4, EXOC6B, FAM135A, FARP1, FAT4, FBXL17, FBXL20, FBXL5, FCHO2, FER, FGD5, FKBP1A, FKBP5, FLT1, FMNL2, FN1, FNDC3B, FOSL2, FOXO1, FRY, FTH1, FTO, FYN, FZD6, GADD45B, GALNT15, GALNT18, GAPDH, GBE1, GCC2, GFOD1, GGT5, GIGYF2, GJA1, GLIS3, GNA13, GNAQ, GOLGA4, GPATCH8, GPCPD1, GPM6A, GPR85, GRAMD2B, GRB10, GRM3, H2AC6, HACE1, HDAC4, HDAC8, HEG1, HERC1, HERC4, HERPUD1, HGSNAT, HIF1A, HIF3A, HILPDA, HIPK3, HIVEP1, HIVEP2, HNRNPC, HOOK3, HSP90AA1, HSP90AB1, HSPA1A, HSPA1B, HSPA8, HSPB1, HSPE1, HSPH1, HYCC1, ICA1, ID1, ID3, IER2, IFI16, IFI27, IGFBP3, IL18R1, IL33R, IL4R, IQSEC1, IRAK3, ITCH, ITGA1, ITGA2, ITGAV, ITM2A, ITM2B, ITPR2, JAK1, JAK2, JMJD1C, JUN, KALRN, KANSL1, KAT6A, KCNMB4, KCTD8, KDM4C, KDM6A, KIAA1549, KIF1B, KMT2A, KMT2C, KMT2E, LAMA4, LAMA5, LCORL, LDB2, LDLRAD3, LEPR, LIMS1, LMBR1, LMO2, LPP, LRBA, LRCH1, LRP11, LRRC32, LRRC8B, LRRFIP1, LRRFIP2, LSS, MAGI3, MAN2A1, MAP2K4, MAP2K5, MAP3K20, MAP3K5, MAP3K8, MAP4K3, MAP4K5, MAPK14, MARCHF3, MARCHF6, MARCHF7, MBD5, MCC, MCL1, MCPH1, MCTP1, MDM2, MDM4, MECP2, MED13, MED13L, MEF2A, MERTK, METTL15, MFAP3, MGAT4A, MGAT5, MIA2, MID1, MIER1, MON2, MOSMO, MPDZ, MRTFB, MSI2, MT-ATP6, MT-CO1, MT-CYB, MT-ND2, MT-ND3, MT-ND4, MT1X, MT2A, MTA3, MTHFD1L, MTUS1, MYEF2, MYH9, MYO1E, MYO6, MYO9A, MYOF, N4BP2L2, NACC2, NALF1, NAMPT, NAP1L1, NAV2, NBAS, NCALD, NCKAP1, NCOA7, NCOR1, NDUFAF2, NDUFV2, NEBL, NEDD4, NEDD9, NEK3, NEK7, NET1, NF1, NFAT5, NFIB, NFKBIA, NGLY1, NHERF2, NIPBL, NKTR, NLK, NOSTRIN, NPAS2, NPC1, NPEPPS, NPIPB5, NR3C2, NR4A1, NRG3, NUCKS1, NUP98, NXN, ODF2L, OGA, OGT, OSMR, OXR1, P4HA1, PABPC1, PAM, PAPOLA, PAPSS2, PARP14, PARP4, PARVB, PCCA, PCGF5, PCNX1, PDCD6IP, PDE10A, PDE8A, PDK4, PDS5A, PDS5B, PDZD2, PEAK1, PECAM1, PELI1, PELI2, PHC2, PHC3, PHF10, PHF21A, PHIP, PHKB, PHLPP1, PIAS1, PIAS2, PIBF1, PICALM, PIGN, PIK3C2A, PIK3C3, PIK3CA, PIK3R3, PIP4K2A, PITPNC1, PITPNM2, PKP4, PLCB4, PLEKHA7, PLEKHG1, PLIN2, PLOD2, PLPP1, PLPPR4, PLSCR1, PLSCR4, PLXNA2, PNISR, PON2, PPARD, PPM1B, PPP1R12B, PPP2R2A, PPP2R5C, PPP3CA, PPP3CC, PPP4R1, PPP6R3, PRKAG2, PRKCA, PRKCE, PRKD3, PRKN, PRKX, PRSS23, PSMA7, PSMF1, PSPC1, PTAR1, PTBP2, PTGDS, PTK2, PTMA, PTN, PTPN12, PTPN14, PUM2, PXN, RAB1A, RAB21, RABEP1, RABGAP1, RAI14, RALGAPA2, RAMP2, RAP1A, RAP1B, RAPGEF1, RAPGEF4, RARS2, RASA2, RASGRF2, RB1CC1, RBM17, RBM25, RBM26, RBM33, RBM6, RBMS1, RBMS2, RBMS3, RBPJ, RC3H1, RCOR3, REEP3, RELL1, RERE, RERGL, REV3L, RFTN1, RFX3, RGS5, RICTOR, RIMKLB, RIMS2, RIN2, RNF115, RNF144B, RNF145, RNF19A, RNF217, RPGR, RPL36, RPS19, RPS6KA2, RPS6KA3, RPS6KA5, RPS6KC1, RTTN, RUNDC3B, S1PR1, SASH1, SAT1, SBF2, SCAF11, SCAPER, SCARB1, SCMH1, SDK1, SEC14L1, SEC24B, SEMA6A, SEMA6B, SENP5, SENP7, SERINC5, SERPINB6, SESTD1, SETD5, SFMBT2, SGMS1, SGPP2, SH3BP4, SH3D19, SH3GL1, SIK3, SIPA1L2, SKAP2, SLC16A1, SLC16A6, SLC19A3, SLC1A1, SLC1A2, SLC22A23, SLC26A2, SLC2A1, SLC30A7, SLC35F5, SLC38A2, SLC38A5, SLC39A10, SLC4A7, SLC5A4, SLC6A1, SLCO1A2, SLCO3A1, SLCO4A1, SLMAP, SMAD6, SMAD7, SMAP1, SMARCC1, SMC5, SMG6, SMURF2, SNX25, SNX29, SNX9, SOCS3, SOD2, SORBS1, SORBS2, SORT1, SPAG9, SPC25, SPIDR, SPIRE1, SPOCK2, SPOCK3, SPPL3, SRP14, SRPK2, SRSF11, SSBP2, SSH1, SSH2, ST6GAL1, ST6GALNAC3, STAG1, STARD13, STARD4, STAT3, STAU2, STK24, STK3, STRN3, STX12, STXBP6, SULF2, SUMF1, SUSD6, SVIL, SWAP70, SYNE1, SYNE2, SYTL4, TAF1, TAF15, TANK, TBC1D1, TBC1D22A, TBCD, TBCK, TCF12, TCF7L2, TEAD1, TENT2, TFRC, TGM2, TIE1, TIMP3, TLE4, TLK1, TLK2, TMED10, TMEM123, TMEM131, TMEM165, TMEM87B, TMSB4X, TNFSF10, TNKS, TNPO1, TNRC6B, TNS1, TPM1, TPM3, TRIM22, TRIM38, TRIO, TRIP12, TSHZ1, TSHZ2, TSPAN14, TTBK2, TTC17, TTLL5, TUBB6, U2SURP, UACA, UBA6, UBE2D3, UBE2E2, UBE2H, UBE2K, UBE2R2, UBQLN1, UBR1, UBR2, UBR3, UBR4, UBR5, UPP1, USP15, USP24, USP3, USP32, USP34, USP47, USP53, USP9X, UTY, UVRAG, VAPA, VGLL4, VIM, VMP1, VPS13B, VPS13C, VPS13D, VTI1A, VWF, WAC, WDFY3, WDR11, WNK1, WSB1, WTAP, WWP1, WWTR1, XAF1, XRN1, XRN2, YBX3, ZBTB38, ZC3H6, ZFPM2, ZFYVE28, ZMYM2, ZMYND8, ZNF148, ZNF207, ZNF292, ZNF451, ZNF609, ZNF638, ZNF644, ZNF718, ZNF721, ZSWIM6

Column: media-14.xlsx-SuppTable11d_EndoCTEvRHI-Gene
Genes (270): A2M, ABCB1, ABCC9, ABLIM3, ADAMTS6, ADAMTS9, ADD1, ADGRF5, ADIPOR2, AFF3, AKAP12, AKT3, ALPL, ANGPT2, ANKRD37, AP3S1, APOLD1, APP, ARL15, ASAP1, ATP10A, ATP13A3, ATP1A2, B2M, BHLHE40, BSG, CACNA1C, CADPS2, CALD1, CALM1, CAVIN2, CELF2, CFDP1, CHN1, CHSY1, CLU, CMTM8, CNOT6L, COL4A1, COL4A2, COL4A4, COLEC12, CP, CPE, CRIM1, CTNNA2, CTTNBP2NL, CYLD, DCN, DISC1, DLC1, DNAJB1, DNAJC1, DPYD, DUSP1, DYNC2I1, EEF1A1, EIF1, ELMO1, ELOVL7, EMCN, ENTPD1, EPAS1, EPB41L4A, EPS15, ESYT2, EVA1C, FAM13A, FAU, FBXL7, FCHSD2, FERMT2, FKBP5, FLT1, FOXN3, FRMD4A, FTH1, FTL, FUT8, GGT5, GLIS3, GNA14, GPC5, GPCPD1, GPR85, GRM3, GRM8, H3-3A, H3-3B, HDAC8, HES1, HMGB1, HSP90AA1, HSP90AB1, HSP90B1, HSPA1A, HSPA8, HSPB1, HSPD1, HSPE1, HSPG2, HSPH1, IFNGR1, IGFBP3, IMMP2L, INSR, IRAK3, ITGA1, ITM2A, ITPR2, KANK1, KCTD8, KLF2, LAMA3, LAMA4, LAMA5, LEPR, LIMCH1, MAP1B, MAP2K5, MAP3K5, MAP4K4, MARCHF6, ME3, MECP2, MEF2A, MSI2, MT-CO1, MT-CO2, MT-CO3, MT-ND4, MT-ND5, MT1E, MYL6, MYO1B, MYRIP, NACA, NALF1, NBDY, NDRG1, NEBL, NEDD9, NID1, NOVA1, NR4A1, NRP1, NUCLEOLIN, NXN, PARP14, PCBP3, PDE7B, PDGFRB, PDXK, PECAM1, PELI2, PHACTR1, PICALM, PITPNC1, PLCB1, PLPP1, PLXNA2, PNRC1, PPP6R3, PRKCH, PRKG1, PTGDS, PTMA, PTN, PTPRB, QKI, RAPGEF1, RAPGEF4, RBMS1, RBPMS, RGS5, RHOB, RHOJ, RIMKLB, RIN2, RNF152, RNF169, RPGR, RPL10, RPL10A, RPL11, RPL12, RPL13, RPL13A, RPL14, RPL18, RPL19, RPL22, RPL23, RPL23A, RPL24, RPL27A, RPL28, RPL3, RPL30, RPL32, RPL34, RPL41, RPL5, RPL6, RPLP1, RPLP2, RPS11, RPS16, RPS18, RPS23, RPS24, RPS25, RPS26, RPS27A, RPS28, RPS3A, RPS4X, RPS6, RPS7, RPS8, S100A10, SDK1, SEC14L1, SERF2, SGIP1, SGMS1, SGPP2, SKP1, SLC16A1, SLC19A3, SLC1A1, SLC1A3, SLC2A1, SLC52A3, SLC6A1, SLC7A1, SLCO4A1, SMARCA2, SORBS2, SORT1, SRP14, SRSF4, ST6GALNAC3, SUMF1, SVIL, SYNE1, SYNE2, TAMALIN, TAX1BP1, TFRC, TGM2, TM4SF1, TM4SF18, TMSB10, TMSB4X, TPT1, TRPC4, TSHZ2, USP34, VIM, VWF, WSB1, WWTR1, YBX3, YWHAB, ZBTB16, ZCCHC24, ZEB1, ZNF385D, ZNF609

Column: media-14.xlsx-SuppTable11e_EndoCTERHIvCtrl-Gene
Genes (682): A2M, ABCA1, ABCB1, ABCD3, ABCG2, ACER2, ACER3, ACSL5, ACTB, ACVR1, ADAMTS9, ADD1, ADGRL4, ADIPOR2, AFDN, AFF1, AFF3, AGFG1, AGO2, AGTPBP1, AHNAK, AKAP12, AKAP13, AKT3, ALG13, ALPK1, ANGPT2, ANGPTL4, ANKIB1, ANKRD10, ANKRD12, ANKRD13C, ANKRD17, ANKRD28, ANKRD37, ANKRD44, ANKS1A, ANO2, ANO6, ANXA2, APBB2, APOLD1, APP, ARAP2, ARB2A, ARFGEF1, ARFGEF2, ARHGAP26, ARHGAP29, ARHGEF12, ARHGEF7, ARID1B, ARID4B, ARIH1, ARL17B, ARMC8, ARRDC3, ARSG, ASAP1, ASH1L, ASRGL1, ATAD2B, ATF2, ATF6, ATP11A, ATP11B, ATP1A1, ATP7B, ATXN2, B2M, BABAM2, BACE2, BACH1, BAZ2B, BBS9, BCAR3, BCL6, BCR, BIRC6, BNIP2, BNIP3L, BPTF, BRAF, BRD4, BRWD1, BSG, BTAF1, BTBD9, C1GALT1, CADPS2, CALM1, CAMK2D, CAMSAP2, CAMTA1, CARHSP1, CAST, CCN1, CCNH, CCNL1, CCNT2, CCNY, CCSER1, CD109, CD46, CD59, CD99, CDC27, CDC42BPA, CDKN1A, CDYL2, CEBPD, CELF2, CEP112, CERK, CFH, CFLAR, CHD1L, CHD6, CHIC2, CHSY1, CLDN5, CLEC16A, CLINT1, CLIP1, CLOCK, CMIP, CMSS1, CNKSR3, CNOT2, CNOT6L, CNTNAP3B, COL18A1, COL4A2, COP1, CP, CPNE8, CPSF6, CPT1A, CRBN, CREM, CRIM1, CRTC3, CRYBG3, CSGALNACT1, CSNK1A1, CSNK1G3, CTNNA1, CTTNBP2NL, CUX1, CXCL12, CYLD, DAB2IP, DARS1, DCAF6, DCLK1, DDX17, DDX5, DENND1A, DENND3, DENND4A, DEPP1, DGKH, DISC1, DLG1, DNAJB1, DNAJC5, DPYD, DUSP1, DYM, DYNC2I1, DYRK1A, EBF1, ECE1, EDN1, EGFR, EGLN1, ELF2, ELL2, ELOVL7, EMCN, EMP1, ENSA, EPB41L4A, EPHA4, EPS15, ERG, ERO1A, ESYT2, ETS1, ETV6, EVA1C, EXOC2, EXOC6B, FAM13A, FARP1, FAT4, FBXL17, FBXL5, FCHO2, FER, FGD5, FKBP1A, FKBP5, FMNL2, FMNL3, FN1, FNDC3B, FOSL2, FOXO1, FRY, FYN, FZD6, GADD45B, GALNT15, GALNT18, GAPDH, GARRE1, GBE1, GIGYF2, GJA1, GLIS3, GNA13, GOLGA4, GPATCH8, GPCPD1, GPM6A, GPR85, GRAMD2B, GRB10, H2AC6, HACE1, HDAC4, HEG1, HERC1, HERC4, HERPUD1, HIF1A, HIF3A, HILPDA, HIPK3, HIVEP1, HIVEP2, HNRNPA3, HNRNPC, HOOK3, HSP90AA1, HSP90AB1, HSPA1A, HSPA1B, HSPA8, HSPB1, HSPH1, ICA1, ID1, ID3, IER2, IFI16, IFITM3, IGF2R, IGFBP3, IL18R1, IL33R, IL4R, IQSEC1, IRAK3, ITCH, ITGA1, ITGA2, ITGAV, ITM2A, ITM2B, JAK1, JMJD1C, JUN, KALRN, KANSL1, KAT6A, KCNIP4, KCTD8, KDM4C, KDM6A, KIAA1549, KIF1B, KLF2, KMT2C, KMT2E, LAMA5, LAMC1, LARP1B, LCORL, LDB2, LDLRAD3, LEPR, LMO2, LPP, LRCH1, LRRC32, LRRC8B, LRRFIP1, LSS, MACF1, MAGI1, MAP2K4, MAP3K20, MAP4K3, MAP4K5, MAPK1IP1L, MARCHF6, MARCHF7, MBD5, MCC, MCPH1, MCTP1, MDM4, MEF2A, MERTK, MFAP3, MGAT4A, MGAT5, MIA2, MID1, MIER1, MIPOL1, MON2, MOSMO, MPDZ, MPRIP, MRTFB, MSI2, MT-ATP6, MT-ATP8, MT-CO1, MT-CYB, MT-ND2, MT-ND3, MT-ND4, MT-ND4L, MT-ND5, MT1M, MT1X, MT2A, MTHFD1L, MTUS1, MYEF2, MYH9, MYO1E, MYO6, MYO9A, MYOF, N4BP2L2, NAMPT, NAP1L1, NAV2, NBAS, NCALD, NCKAP1, NCOA7, NCOR1, NCOR2, NEDD4, NEDD9, NET1, NF1, NFAT5, NFIB, NFKBIA, NGLY1, NHERF2, NIPBL, NLK, NOSTRIN, NPAS2, NPC1, NPIPB5, NR3C2, NR4A1, NRF1, NRG3, NUCKS1, NUP98, NXN, ODF2L, OGA, OGT, OSBPL8, OSMR, P4HA1, PABPC1, PAM, PAPOLA, PAPSS2, PARP14, PARP4, PARVB, PCBP3, PCGF5, PCNX1, PDCD6IP, PDE10A, PDE8A, PDK4, PDLIM5, PDS5A, PDS5B, PDZD2, PEAK1, PECAM1, PELI1, PHACTR1, PHC2, PHF10, PHF21A, PHIP, PHKB, PHLPP1, PIAS1, PIAS2, PIBF1, PICALM, PIK3C3, PIK3CA, PIK3R3, PIP4K2A, PITPNC1, PITPNM2, PKP4, PLCB4, PLEKHA7, PLEKHG1, PLIN2, PLOD2, PLPP1, PLPPR4, PLSCR1, PLSCR4, PLXNA2, PNISR, POGZ, PON2, PPARD, PPP1R12B, PPP2R5C, PPP3CA, PPP4R1, PPP6R3, PRKAG2, PRKCA, PRKCE, PRKD3, PRKX, PRRC2C, PSMF1, PSPC1, PTAR1, PTBP2, PTK2, PTPN12, PUM2, PXN, RAB21, RAI14, RALGAPA2, RAMP2, RANBP17, RAP1A, RAP1B, RAPGEF4, RASA2, RB1CC1, RBM17, RBM25, RBM26, RBM33, RBM6, RBMS1, RBMS2, RBMS3, REEP3, RELL1, RERE, REV3L, RFTN1, RFX3, RGS5, RHOJ, RICTOR, RIMKLB, RNF115, RNF144B, RNF145, RNF152, RNF19A, RNF217, RPGR, RPL28, RPL36, RPRD1A, RPS19, RPS2, RPS6KA2, RPS6KA3, RPS6KA5, RPS6KC1, RPSA, RUNDC3B, RYR3, S1PR1, SASH1, SBF2, SCAF11, SCAPER, SCARB1, SCMH1, SEC14L1, SEC24B, SEMA6A, SEMA6B, SENP5, SERINC5, SERPINB6, SESN1, SESTD1, SETD5, SFMBT2, SGIP1, SGPP2, SH3BP4, SIK3, SIPA1L2, SLC16A1, SLC16A6, SLC19A3, SLC1A1, SLC22A23, SLC26A2, SLC30A7, SLC35F5, SLC38A2, SLC38A5, SLC39A10, SLC4A7, SLC6A1, SLCO1A2, SLCO3A1, SLCO4A1, SLMAP, SMAD6, SMAD7, SMAP1, SMARCC1, SMC5, SNX9, SOCS3, SOD2, SORBS1, SORBS2, SORT1, SOS2, SPAG9, SPC25, SPIDR, SPIRE1, SPOCK2, SPOCK3, SRPK2, SRSF11, SRSF4, SSBP2, SSH1, SSH2, ST6GAL1, ST6GALNAC3, STAG1, STARD13, STARD4, STAT3, STAU2, STC1, STK24, STK3, STRN3, STX12, STXBP6, SULF2, SUSD6, SVIL, SWAP70, SYNE2, TAF1, TAGLN2, TANK, TBC1D1, TBC1D8, TBCD, TCF7L2, TEAD1, TENT2, TFRC, TIE1, TIMP3, TMED10, TMEM123, TMEM131, TMEM165, TMEM87B, TMSB10, TNFSF10, TNKS, TNPO1, TNRC6B, TNS1, TPM1, TPM3, TRIM22, TRIO, TRIP12, TSC22D1, TSHZ2, TSPAN14, TTBK2, TTC17, TTC7B, TTLL5, TUBA1B, TUBB6, U2SURP, UACA, UBA6, UBE2D3, UBE2E2, UBE2H, UBE2K, UBE2R2, UBQLN1, UBR3, UBR4, UBR5, UGP2, UPP1, USP15, USP24, USP3, USP32, USP34, USP47, USP53, UTY, UVRAG, VAPA, VGLL4, VIM, VMP1, VPS13C, VPS13D, VTI1A, VWF, WAC, WDFY3, WDR11, WNK1, WSB1, WTAP, XAF1, XRN1, XRN2, YBX3, ZBTB38, ZC3H6, ZEB1, ZFC3H1, ZFPM2, ZFYVE28, ZMYM2, ZMYND8, ZNF207, ZNF292, ZNF385D, ZNF609, ZNF638, ZNF644, ZNF718, ZNF721
